Source: Rummagene, which extracts columns of genes from supplementary tables. Genes are given as human symbols even where the study used another organism, and not in the table's order.

Genes (93): ABI1, AKT1, ARAF, AXL, BAD, BLK, BMX, BRAF, CAMK2A, CASP9, CAV1, CAV2, CDC42, CRK, CSK, DOK2, DUSP1, DUSP4, DUSP6, EGFR, ELK1, ELK4, FGFR1, FGR, FYN, GAB1, GAB2, GRB10, GRB2, GRB7, HCK, HDAC1, KLF11, LCK, LYN, MAP2K1, MAP2K2, MAP2K3, MAP2K5, MAP3K14, MAP3K7, MAP4K1, MAPK1, MAPK14, MAPK3, MAPK7, MAPK8, MTA2, MYLK2, NCK1, NME1, NME1-NME2, PAK1, PDPK1, PEBP1, PRKAR1A, PRKCA, PRKCB, PRKCE, PRKCG, PRKCI, PRKCZ, PRKD1, PTK6, PTPN12, PTPN6, PTPRR, PXN, RAB5A, RAC1, RAF1, RALB, RALBP1, RASA1, RHOA, RIN1, RIPK1, RPS6KA1, RPS6KA2, RPS6KA3, SH2D3C, SH3BGRL, SH3GL3, SH3KBP1, SHC1, SHOC2, SNCA, SOCS1, SRC, TNK2, VAV1, YES1, YWHAE
Column: 41467_2019_14224_MOESM19_ESM.xlsx-CRC_survival_analysis-Bait_proteins_sorted_by_the_number_of_their_rewired_Interactions_top_20_rewired_baits_are_in_red; 41467_2019_14224_MOESM8_ESM.xlsx-Union_network-Unnamed_1; 41467_2019_14224_MOESM6_ESM.xlsx-mtKRAS_Hi_interactions-Unnamed_1; 41467_2019_14224_MOESM6_ESM.xlsx-mtKRAS_Lo_interactions-Unnamed_1; 41467_2019_14224_MOESM27_ESM.xlsx-Fig2A-Bait; and 3 more
Caption: by the sum of rewired interactions associated with each bait (Fig. 6a, Supplementary Data **15**)  Supplementary Data 15

Genes (1605): AARS1, ABCD3, ABCE1, ABCF1, ABCF2, ABHD10, ABHD14B, ABI1, ABL1, ABLIM1, ACACA, ACADVL, ACAP2, ACAT1, ACLY, ACOT7, ACOT9, ACSL3, ACSL4, ACSL5, ACTB, ACTBL2, ACTG1, ACTN4, ACTR1A, ACTR2, ACTR3, ADAM10, ADAR, ADH1C, ADK, ADRM1, AGAP3, AGK, AGPAT4, AGPAT5, AGRN, AHNAK, AHSA1, AHSG, AIFM1, AIMP1, AIMP2, AKAP11, AKAP12, AKAP8L, AKAP9, AKR1A1, AKT1, ALCAM, ALDH18A1, ALDH1A3, ALDH1B1, ALDH3A2, ALDOC, AMY1A, AMY2A, AMY2B, ANKRD28, ANKS1A, ANKS1B, ANP32B, ANXA1, ANXA2, ANXA3, ANXA5, ANXA6, AP1G1, AP2A1, AP2A2, AP2B1, AP2M1, AP2S1, AP3B1, AP3D1, AP3M1, AP3S1, APOBEC3C, APOBEC3F, APRT, AQR, ARAF, ARAP1, ARAP3, ARCN1, ARF4, ARGLU1, ARHGAP12, ARHGAP17, ARHGAP32, ARHGAP42, ARHGAP45, ARHGDIA, ARHGEF19, ARHGEF35, ARHGEF5, ARHGEF6, ARHGEF7, ARL1, ARL2, ARL6IP4, ARMC6, ARPC1A, ARPC1B, ARPC2, ARPC3, ARPC4, ARPC5, ARPC5L, ASAP1, ASAP2, ASNS, ASPH, ATAD3A, ATAD3B, ATIC, ATP13A1, ATP1A1, ATP1B3, ATP2A1, ATP2A2, ATP5F1A, ATP5F1B, ATP5F1D, ATP5F1E, ATP5IF1, ATP5ME, ATP5MF, ATP5MG, ATP5MJ, ATP5MK, ATP5PB, ATP5PD, ATP5PF, ATP5PO, ATP6V0A1, ATP6V1A, ATXN2, AXL, B4GALT5, BAD, BAG2, BANF1, BCAP31, BCAR1, BCAR3, BCCIP, BCL2L1, BCLAF1, BDH1, BIRC6, BLK, BLTP2, BLVRB, BMS1, BMX, BOLA2, BRAF, BRCC3, BRIX1, BTF3, BUB3, BYSL, C1QBP, C1orf35, CACYBP, CAD, CALM1, CALML5, CALU, CAMK2A, CAMK2D, CAMK2G, CAMSAP3, CANX, CAPN1, CAPN2, CAPNS1, CAPRIN1, CAPZA1, CAPZA2, CAPZB, CARM1, CARMIL1, CASP9, CAT, CAV1, CAV2, CAVIN1, CAVIN3, CBL, CBLB, CBX1, CBX3, CCAR1, CCAR2, CCDC6, CCDC88C, CCNY, CCP110, CCT2, CCT3, CCT4, CCT5, CCT6A, CCT7, CCT8, CD151, CD2AP, CD2BP2, CD44, CD59, CD9, CDC20, CDC37, CDC42, CDC42BPG, CDC42EP1, CDC42SE2, CDC5L, CDC73, CDCP1, CDH1, CDH3, CDK1, CDK11A, CDK11B, CDK12, CDK9, CEP192, CEP89, CEPT1, CFAP65, CFL1, CHAF1A, CHAF1B, CHCHD4, CHD1, CHD3, CHD4, CHD5, CHEK1, CHERP, CHPF, CHUK, CISD1, CKAP5, CKB, CLIC1, CLN6, CLNS1A, CLTC, CMPK1, CNBP, CNP, COMT, COP1, COPA, COPRS, COQ6, COQ8A, CORO1B, CORO1C, CORO2A, COTL1, COX4I1, COX5A, COX6B1, COX6C, COX7A2, COXFA4, CP, CPSF3, CPT1A, CRABP2, CRIP1, CRK, CRKL, CRTAP, CS, CSDE1, CSE1L, CSK, CSNK1A1, CSNK1A1L, CSNK1D, CSNK1E, CSNK2A1, CSNK2B, CTNNA1, CTNNA2, CTNNB1, CTPS1, CTR9, CTSB, CTTN, CUL7, CWC25, CYB5B, CYB5R1, CYC1, CYCS, CYFIP1, CYFIP2, DAB2IP, DAP3, DARS1, DBN1, DCAF1, DCAF7, DCAF8, DCP1A, DCP2, DCTN4, DDA1, DDB1, DDX10, DDX17, DDX18, DDX19A, DDX19B, DDX20, DDX21, DDX23, DDX24, DDX25, DDX28, DDX39B, DDX41, DDX42, DDX46, DDX47, DDX5, DDX50, DDX6, DECR1, DEK, DENND4C, DERL1, DGCR2, DHCR24, DHCR7, DHPS, DHX15, DHX29, DHX30, DHX33, DHX38, DHX9, DIABLO, DIMT1, DIS3, DLG1, DLST, DNAAF5, DNAJA1, DNAJA2, DNAJA3, DNAJB1, DNAJB11, DNAJC10, DNM1, DNM2, DNM3, DNMBP, DNMT1, DOCK1, DOCK4, DOCK5, DOK2, DOLPP1, DPM1, DPP7, DRG1, DSG1, DSG2, DSP, DSTN, DUSP1, DUSP4, DUSP6, DUSP9, DYNC1H1, E2F7, EBNA1BP2, ECH1, EDC3, EDC4, EEF1A1, EEF1B2, EEF1E1, EEF1G, EEF2, EFHD2, EFTUD2, EGFR, EHD2, EIF1AX, EIF1AY, EIF2A, EIF2S1, EIF2S2, EIF3A, EIF3B, EIF3C, EIF3CL, EIF3E, EIF3F, EIF3G, EIF3H, EIF3I, EIF3J, EIF3K, EIF3L, EIF3M, EIF4A1, EIF4A2, EIF4A3, EIF4B, EIF5, EIF5A, EIF5A2, EIF5AL1, EIF6, ELAVL1, ELK1, ELK4, ELMO2, ELMO3, ELOB, ELOC, EMC2, EMD, EML3, EPB41L2, EPB41L4B, EPCAM, EPHA2, EPN3, EPS15, ERBIN, ERC1, ERCC2, ERF, ERGIC2, ERH, ERLIN1, ERLIN2, ERRFI1, ESD, ETF1, ETFB, ETV3, EXOC4, EXOSC1, EXOSC3, EXOSC8, EZR, FAM110C, FAM117B, FAM120A, FAM162A, FAM3C, FANCD2, FANCI, FAR1, FARP2, FARSA, FARSB, FASN, FASTKD2, FAT1, FBL, FBXO2, FDFT1, FDPS, FGF2, FGFR1, FGR, FKBP1A, FKBP4, FKBP5, FLII, FLNA, FLNC, FNTA, FRMD6, FSCN1, FTSJ3, FUS, FXR1, FXR2, FYN, G3BP1, G3BP2, G6PD, GAA, GAB1, GAB2, GAK, GAR1, GAREM1, GART, GATAD2B, GBF1, GCAT, GCC2, GCN1, GDF15, GDI1, GDI2, GEMIN4, GEMIN5, GIT1, GIT2, GLG1, GLO1, GLUD1, GLUD2, GLYR1, GMPPA, GNAI1, GNAI2, GNB1, GNB2, GNB4, GNG12, GNL3, GOLT1B, GOPC, GOT1, GOT2, GPC1, GPC4, GPS2, GPX8, GRAMD4, GRB10, GRB2, GRB7, GRHPR, GRN, GRPEL1, GRWD1, GSN, GSTO1, GSTP1, GTF2B, GTF2F1, GTF2I, GTF3C4, GTF3C5, GTPBP4, GYS1, H1-0, H1-10, H1-2, H1-3, H1-4, H2AC11, H2AC12, H2AC14, H2AC18, H2AC20, H2AC25, H2AC4, H2AC6, H2AC7, H2AJ, H2AX, H2AZ1, H2AZ2, H2BC1, H2BC11, H2BC12, H2BC12L, H2BC13, H2BC14, H2BC15, H2BC17, H2BC18, H2BC21, H2BC3, H2BC5, H2BC9, H3-3A, H3-4, H3-5, H3C1, H3C15, H4C1, HACD3, HADHA, HADHB, HAT1, HCK, HDAC1, HDAC2, HDGF, HDLBP, HIGD1A, HIGD1C, HINT2, HLA-A, HLA-B, HLA-C, HM13, HMGA1, HMGB1, HMGB2, HMGB3, HMGN2, HMGN3, HMMR, HNRNPA0, HNRNPA1, HNRNPA1L2, HNRNPA2B1, HNRNPA3, HNRNPAB, HNRNPC, HNRNPCL1, HNRNPDL, HNRNPF, HNRNPH3, HNRNPK, HNRNPL, HNRNPLL, HNRNPM, HNRNPR, HNRNPU, HOOK2, HPRT1, HPS5, HPX, HSD17B10, HSD17B11, HSD17B12, HSDL2, HSP90AA1, HSP90AB1, HSP90B1, HSPA1A, HSPA1B, HSPA4, HSPA4L, HSPA5, HSPA6, HSPA8, HSPA9, HSPB1, HSPBP1, HSPD1, HSPE1, HSPG2, HSPH1, HUWE1, HYOU1, IARS1, IARS2, ICMT, IDH1, IER3IP1, IGF2BP2, IGF2BP3, IKBKG, ILF2, ILF3, ILK, IMMT, IMPDH2, IPO4, IPO5, IPO7, IPO8, IPO9, IQGAP1, IQGAP2, IQGAP3, ISG15, ITCH, ITGA2, ITGA3, ITPR3, ITPRID2, ITSN2, IVNS1ABP, JAK1, JPT1, JUP, KANK1, KANK2, KARS1, KCTD5, KDELR1, KDM1A, KEAP1, KHDRBS1, KIAA1614, KIAA2013, KIF11, KLF11, KLHL27, KNL1, KPNB1, KRAS, KRR1, KRT2, KSR1, LAD1, LAMTOR3, LAP3, LARP1, LARP4, LARS1, LBR, LCK, LDLR, LEMD2, LEMD3, LEO1, LIMA1, LIN7C, LLGL1, LLGL2, LMAN2, LMNA, LMNB2, LONP1, LPIN1, LPP, LRCH1, LRPPRC, LRRC59, LRRK1, LSR, LTA4H, LTBP1, LUC7L, LUC7L2, LUC7L3, LYAR, LYN, LZTS2, MAD2L1, MAGEB2, MAGEE1, MAGT1, MALL, MAP2K1, MAP2K2, MAP2K3, MAP2K5, MAP3K14, MAP3K15, MAP3K2, MAP3K5, MAP3K6, MAP3K7, MAP4, MAP4K1, MAPK1, MAPK14, MAPK3, MAPK7, MAPK8, MAPKAPK2, MAPKAPK3, MAPRE1, MARCKS, MARCKSL1, MAT2A, MAT2B, MBP, MCAT, MCM3, MCM4, MCM5, MCM7, MCU, MDH2, MEMO1, MEPCE, MGA, MGST1, MGST3, MICALL1, MKNK1, MLF2, MMS19, MOB2, MOGS, MPP7, MRPL10, MRPL11, MRPL12, MRPL15, MRPL16, MRPL17, MRPL18, MRPL2, MRPL22, MRPL23, MRPL24, MRPL28, MRPL3, MRPL32, MRPL38, MRPL39, MRPL4, MRPL42, MRPL43, MRPL44, MRPL45, MRPL47, MRPL49, MRPL50, MRPL53, MRPL55, MRPL57, MRPS10, MRPS12, MRPS14, MRPS15, MRPS17, MRPS18A, MRPS18C, MRPS2, MRPS21, MRPS22, MRPS23, MRPS24, MRPS25, MRPS26, MRPS27, MRPS28, MRPS31, MRPS33, MRPS34, MRPS35, MRPS5, MRPS6, MRPS7, MRPS9, MRTFA, MRTFB, MRTO4, MSH2, MT-CO1, MT-CO2, MT-ND4, MTA1, MTA2, MTAP, MTCH1, MTCH2, MTDH, MTHFD1, MTMR14, MTNR1B, MTO1, MTUS1, MVP, MYBBP1A, MYCBP, MYLK, MYLK2, MYO1B, MYO1C, MYO1D, MYO5A, MYO5B, MYO5C, MYO6, MZT1, MZT2B, NAP1L1, NAP1L4, NAPRT, NAT10, NCAPD2, NCBP1, NCK1, NCK2, NCKAP1, NCLN, NDRG1, NDUFA10, NDUFC2, NDUFC2-KCTD14, NDUFS2, NEDD4L, NEDD8, NEMF, NES, NF1, NF2, NFKB2, NHSL1, NHSL3, NIFK, NIPSNAP1, NIPSNAP2, NKAP, NKAPL, NME1, NME2, NOC2L, NOLC1, NONO, NOP2, NOP56, NOP58, NPEPPS, NPM1, NPM3, NQO1, NRAS, NT5C2, NTMT1, NUBP2, NUCLEOLIN, NUDC, NUFIP2, NUP160, NUP188, NXF1, OBI1, OBSCN, OCIAD1, OGA, OLA1, OSBPL11, OSBPL8, OTUB1, OTUD4, P4HB, PABIR2, PABPC1, PABPC3, PABPC4, PABPN1, PAF1, PAFAH1B2, PAFAH1B3, PAICS, PAK1, PAK2, PAK6, PANK2, PAPSS1, PARD3, PARD6B, PARD6G, PARK7, PARP1, PARS2, PCBP1, PCBP2, PCBP3, PCK2, PDAP1, PDCD2L, PDCD4, PDCD5, PDCL3, PDHB, PDIA6, PDLIM5, PDLIM7, PDP1, PDPK1, PDXDC1, PEAK1, PEBP1, PELO, PES1, PFDN1, PFDN2, PFDN4, PFDN5, PFDN6, PFKFB3, PGAM5, PGD, PGGT1B, PGK1, PGM3, PHACTR4, PHB1, PHB2, PHF5A, PHLDA1, PHLDA2, PHLDB3, PIK3AP1, PIK3C2A, PIK3C2B, PIK3CB, PIK3R2, PIK3R4, PKD1, PKM, PKP1, PKP2, PKP3, PLAU, PLBD2, PLEC, PLIN3, PLK1, PLOD1, PLPBP, PLS3, PNP, POLD1, POLE, POLR2A, POLR2B, POLR2L, POLRMT, PON2, POP1, POP7, POR, PPFIBP1, PPHLN1, PPIA, PPID, PPL, PPM1A, PPM1B, PPM1G, PPOX, PPP1CA, PPP2CA, PPP2CB, PPP2R1A, PPP2R1B, PPP2R2A, PPP2R2D, PPP2R5C, PPP2R5E, PPP3CA, PPP3CB, PPP4C, PPP4R1, PPP6C, PPP6R1, PPP6R3, PRAG1, PRDX1, PRDX2, PRDX5, PRDX6, PRKAA1, PRKACA, PRKACB, PRKAR1A, PRKAR1B, PRKCA, PRKCB, PRKCD, PRKCE, PRKCG, PRKCI, PRKCZ, PRKD1, PRKDC, PRMT1, PRMT5, PRNP, PROCR, PRPF19, PRPF31, PRPF4, PRPF6, PRPF8, PRPS1, PRPS2, PRPSAP1, PRPSAP2, PRR5, PSAP, PSAT1, PSMA7, PSMB6, PSMC1, PSMC2, PSMC3, PSMC4, PSMC5, PSMC6, PSMD11, PSMD14, PSMD2, PSMD3, PSMD7, PSME2, PSME3, PSTPIP2, PTBP1, PTCD1, PTCD2, PTCD3, PTDSS1, PTGES3, PTK2, PTK2B, PTK6, PTK7, PTPN1, PTPN11, PTPN12, PTPN6, PTPRA, PTPRF, PTPRR, PTS, PURB, PWP1, PXN, PYCR1, PYCR2, QPCT, QPCTL, RAB18, RAB1B, RAB35, RAB5A, RAB5C, RAB6A, RAB6B, RAC1, RACK1, RAD23B, RAF1, RALA, RALB, RALBP1, RALY, RAN, RANBP10, RANBP2, RAP1A, RAP1B, RAP1GAP, RAP1GDS1, RAPGEF1, RARS1, RASA1, RB1CC1, RBBP4, RBBP7, RBFOX1, RBFOX2, RBFOX3, RBM10, RBM17, RBM25, RBM28, RBM3, RBM39, RBMX, RBMXL1, RBMXL2, RCC1, RCC2, RCL1, RCN1, RCN2, RDH11, REEP5, REPS1, RGS12, RHOA, RHOC, RHPN1, RIF1, RIN1, RIOK1, RIOK2, RIOK3, RIOX2, RIPK1, RNF213, RNGTT, RNPEP, ROCK1, ROCK2, RP9, RPF2, RPL10, RPL10A, RPL10L, RPL11, RPL12, RPL13, RPL13A, RPL14, RPL15, RPL18, RPL18A, RPL19, RPL21, RPL22, RPL22L1, RPL23, RPL23A, RPL24, RPL26, RPL27, RPL27A, RPL28, RPL29, RPL3, RPL30, RPL31, RPL32, RPL34, RPL35, RPL35A, RPL36, RPL36A, RPL36AL, RPL37, RPL37A, RPL38, RPL39, RPL4, RPL5, RPL6, RPL7, RPL7A, RPL8, RPL9, RPLP0, RPLP1, RPLP2, RPN1, RPN2, RPP25L, RPS11, RPS13, RPS15, RPS18, RPS20, RPS21, RPS24, RPS26, RPS27, RPS27A, RPS27L, RPS6KA1, RPS6KA2, RPS6KA3, RPS6KA4, RPS8, RPSA, RPTOR, RPUSD3, RPUSD4, RRBP1, RRP15, RRP9, RRS1, RSL1D1, RTCA, RTKN2, RUVBL1, RUVBL2, S100A4, S100A6, S100A7, S100A7A, SACK1D, SACK1H, SAFB, SAPCD2, SART1, SART3, SCO1, SCRIB, SCYL2, SDC1, SDC4, SDF2L1, SDF4, SDHA, SEC16A, SEC23B, SEC24A, SEC61A1, SEC61A2, SEC61B, SEPTIN10, SEPTIN7, SEPTIN9, SERBP1, SERPINB1, SERPINB8, SERPINB9, SERPINH1, SERPINI2, SET, SF3A1, SF3A2, SF3A3, SF3B1, SF3B2, SF3B3, SF3B4, SFN, SFPQ, SFXN1, SGPL1, SH2B3, SH2D3C, SH3BGRL, SH3BP1, SH3GL3, SH3KBP1, SHC1, SHMT2, SHOC2, SKIC8, SKP1, SLAIN2, SLC16A1, SLC16A3, SLC25A1, SLC25A10, SLC25A11, SLC25A12, SLC25A18, SLC25A22, SLC25A3, SLC25A4, SLC25A40, SLC25A5, SLC25A6, SLC29A1, SLC2A1, SLC35G1, SLC39A10, SLC39A7, SLC3A2, SLC43A3, SLC4A1AP, SLC4A7, SLC7A5, SLIRP, SMARCA1, SMARCA5, SMARCC2, SMN1, SMPDL3B, SNCA, SND1, SNRNP200, SNRNP40, SNRPB, SNRPD1, SNRPD2, SNRPD3, SNRPE, SNRPF, SNRPG, SNRPN, SNX18, SOCS1, SORD, SOS1, SOS2, SPATS2L, SPIN1, SPTAN1, SPTBN4, SPTLC1, SQSTM1, SRBD1, SRC, SRP19, SRRM1, SRRM2, SRSF10, SRSF2, SRSF4, SRSF5, SRSF6, SRSF7, SSBP1, SSR1, SSR4, ST14, STAT1, STAU1, STIM2, STIP1, STK38, STK38L, STK39, STMN1, STT3A, SUB1, SUCLG1, SUGT1, SUMO2, SUMO3, SUN2, SUPT5H, SURF4, SUZ12, SVIL, SYNCRIP, SYNJ2, TAF4, TALDO1, TAMM41, TANC2, TARDBP, TBC1D15, TBC1D7, TBC1D9B, TBCA, TBCD, TBL2, TCF25, TCP1, TECR, TELO2, TFAM, TFB1M, TGM3, THAP11, THEM6, THRAP3, TIMM13, TIMM44, TIMM50, TIMM9, TIMMDC1, TJP1, TJP2, TK1, TLCD1, TLN1, TM9SF3, TMA7, TMCO1, TMED1, TMED10, TMED2, TMED4, TMED5, TMED7, TMEM126A, TMEM14B, TMEM14C, TMEM160, TMEM161A, TMEM33, TMEM43, TMOD3, TMPO, TMSB10, TMSB4X, TMX1, TNK2, TNPO1, TNS3, TOMM22, TOMM34, TOP1, TOR1AIP1, TPI1, TPM3, TPM4, TPP1, TPP2, TPR, TPT1, TRA2B, TRAF2, TRAF3, TRAP1, TRIM21, TRIM25, TRIM26, TRIM27, TRIM28, TRIM72, TRIP13, TRIP6, TRMT10C, TRUB2, TSEN34, TSG101, TTC17, TTLL12, TUBA1A, TUBA1B, TUBA1C, TUBA3C, TUBA3E, TUBA4A, TUBB, TUBB2A, TUBB2B, TUBB3, TUBB4A, TUBB4B, TUBB6, TUBB8, TUBG1, TUBG2, TUBGCP2, TUBGCP3, TUBGCP4, TUFM, TVP23B, TWF1, TWF2, TXNDC12, U2AF1, U2AF2, U2SURP, UBA1, UBA52, UBB, UBC, UBE2N, UBE2NL, UBE2O, UBE4A, UBR4, UBR5, UBXN1, UHRF1, UPF1, UQCR10, UQCRB, UQCRC1, UQCRC2, UQCRFS1, UQCRH, UQCRQ, USP10, USP11, USP15, USP24, USP27X, USP34, USP5, USP7, USP9X, USP9Y, VAPA, VAPB, VARS1, VAT1, VAV1, VBP1, VCL, VCP, VDAC1, VDAC2, VIM, VPS29, VPS37B, WARS1, WASF1, WASF2, WASL, WDR1, WDR13, WDR26, WDR43, WDR6, WDR77, WIPF2, WIPF3, WNT16, WWC1, XPO1, XRCC5, YBX1, YBX3, YES1, YTHDF2, YTHDF3, YWHAB, YWHAE, YWHAG, YWHAH, YWHAQ, YWHAZ, ZC3HC1, ZFP91, ZNF638, ZNG1A, ZNG1B, ZNG1E, ZNG1F, ZYX
Column: 41467_2019_14224_MOESM8_ESM.xlsx-Union_network-Unnamed_2; 41467_2019_14224_MOESM27_ESM.xlsx-Fig2B-Unnamed_2
Caption: we statistically compared prey abundance between each bait-prey complex in the EGFRNets. Of the **4**  Supplementary Data 4

Genes (1281): ABCD3, ABCE1, ABCF2, ABHD10, ABHD14B, ABI1, ABL1, ACADVL, ACAP2, ACAT1, ACLY, ACOT9, ACSL4, ACSL5, ACTB, ACTBL2, ACTG1, ACTN4, ACTR2, ACTR3, ADAR, ADH1C, ADK, ADRM1, AGAP3, AGK, AGPAT4, AGRN, AHSG, AIFM1, AIMP2, AKAP11, AKAP12, AKAP8L, AKR1A1, AKT1, ALCAM, ALDH18A1, ALDH1B1, ALDH3A2, ALDOC, AMY1A, AMY2A, AMY2B, ANKS1A, ANKS1B, ANP32B, ANXA3, ANXA5, AP2A1, AP2A2, AP2B1, AP2M1, AP2S1, AP3M1, AP3S1, APRT, AQR, ARAF, ARAP1, ARAP3, ARGLU1, ARHGAP12, ARHGAP17, ARHGAP32, ARHGAP42, ARHGDIA, ARHGEF19, ARHGEF35, ARHGEF5, ARHGEF6, ARHGEF7, ARL1, ARL2, ARL6IP4, ARMC6, ARPC1A, ARPC1B, ARPC2, ARPC3, ARPC4, ARPC5, ARPC5L, ASAP1, ASAP2, ASNS, ASPH, ATAD3A, ATAD3B, ATIC, ATP13A1, ATP2A1, ATP2A2, ATP5F1A, ATP5F1B, ATP5F1D, ATP5F1E, ATP5IF1, ATP5ME, ATP5MF, ATP5MG, ATP5MK, ATP5PB, ATP5PD, ATP5PF, ATP5PO, ATXN2, AXL, BAD, BAG2, BANF1, BCAR1, BCAR3, BCCIP, BCL2L1, BCLAF1, BDH1, BIRC6, BLK, BLTP2, BLVRB, BMX, BOLA2, BRAF, BRCC3, BRIX1, BTF3, BUB3, BYSL, C1QBP, C1orf35, CACYBP, CAD, CALM1, CALML5, CALU, CAMK2A, CAMK2D, CAMK2G, CAMSAP3, CAPN2, CAPNS1, CAPRIN1, CAPZA1, CAPZA2, CAPZB, CARM1, CARMIL1, CASP9, CAV1, CAV2, CAVIN1, CBL, CBLB, CBX1, CBX3, CCAR1, CCAR2, CCDC6, CCDC88C, CCNY, CCP110, CCT2, CCT3, CCT4, CCT5, CCT6A, CCT7, CCT8, CD2AP, CD44, CD59, CDC20, CDC37, CDC42, CDC42EP1, CDC42SE2, CDC5L, CDCP1, CDH3, CDK1, CDK11A, CDK11B, CDK12, CEP192, CEP89, CEPT1, CFAP65, CFL1, CHAF1A, CHAF1B, CHCHD4, CHD1, CHD3, CHD4, CHD5, CHUK, CISD1, CLN6, CLNS1A, CLTC, CMPK1, CNBP, COMT, COP1, COPRS, COQ8A, CORO1B, CORO1C, CORO2A, COX4I1, COX6B1, COX6C, COX7A2, COXFA4, CP, CPT1A, CRK, CRKL, CRTAP, CS, CSDE1, CSE1L, CSK, CSNK1A1, CSNK1A1L, CSNK1D, CSNK1E, CSNK2A1, CSNK2A3, CSNK2B, CTNNA1, CTNNB1, CTPS1, CTSB, CTTN, CUL7, CYC1, CYCS, CYFIP1, CYFIP2, DAB2IP, DAP3, DARS1, DBN1, DCAF1, DCAF8, DCP1A, DCP2, DCTN4, DDA1, DDB1, DDX18, DDX19A, DDX19B, DDX20, DDX21, DDX24, DDX25, DDX28, DDX39B, DDX42, DDX46, DDX5, DDX50, DDX6, DEK, DERL1, DGCR2, DHCR24, DHCR7, DHPS, DHX30, DHX33, DHX9, DIMT1, DIS3, DLG1, DNAAF5, DNAJA1, DNAJA2, DNAJA3, DNAJB11, DNAJC10, DNM1, DNM2, DNM3, DNMBP, DNMT1, DOCK1, DOCK4, DOCK5, DOK2, DPM1, DPP7, DRG1, DSG1, DSG2, DSP, DSTN, DUSP1, DUSP4, DUSP6, DUSP9, E2F7, EBNA1BP2, ECH1, EDC3, EDC4, EEF1A1, EEF1B2, EEF1E1, EEF1G, EEF2, EGFR, EHD2, EIF1AX, EIF1AY, EIF2A, EIF2S1, EIF2S2, EIF3J, EIF4A1, EIF4A2, EIF4A3, EIF4B, EIF5, EIF5A, EIF5A2, EIF5AL1, EIF6, ELK1, ELK4, ELMO2, ELMO3, ELOB, ELOC, EMC2, EMD, EPB41L2, EPB41L4B, EPCAM, EPN3, EPS15, ERBIN, ERC1, ERF, ERGIC2, ERH, ERLIN1, ERRFI1, ESD, ETFB, ETV3, EXOC4, EXOSC1, EXOSC3, FAM110C, FAM162A, FAM3C, FANCD2, FANCI, FARP2, FARSA, FARSB, FASN, FASTKD2, FAT1, FBL, FDFT1, FGF2, FGFR1, FGR, FKBP1A, FKBP4, FKBP5, FLII, FLNC, FNTA, FRMD6, FSCN1, FTSJ3, FXR1, FYN, G3BP1, G3BP2, G6PD, GAB1, GAB2, GAK, GAR1, GAREM1, GART, GATAD2B, GBF1, GCAT, GCC2, GCN1, GDI1, GDI2, GEMIN4, GEMIN5, GIT1, GIT2, GLG1, GLO1, GLUD1, GLUD2, GLYR1, GNAI1, GNAI2, GNB2, GNB4, GNG12, GNL3, GOLT1B, GOPC, GOT1, GOT2, GPC1, GPC4, GPS2, GRAMD4, GRB10, GRB2, GRB7, GRN, GRPEL1, GRWD1, GSN, GSTO1, GTF2B, GTF2I, GTF3C4, GTF3C5, GTPBP4, GYS1, H1-0, H1-10, H1-2, H1-3, H1-4, H2AC11, H2AC12, H2AC14, H2AC18, H2AC20, H2AC25, H2AC4, H2AC6, H2AC7, H2AJ, H2AX, H2AZ1, H2AZ2, H2BC1, H2BC11, H2BC12, H2BC12L, H2BC13, H2BC14, H2BC15, H2BC17, H2BC18, H2BC21, H2BC3, H2BC5, H2BC9, H3-3A, H3-4, H3-5, H3C1, H3C15, H4C1, HACD3, HADHA, HADHB, HAT1, HCK, HDAC1, HDAC2, HDGF, HDLBP, HIGD1A, HIGD1C, HM13, HMGA1, HMGB1, HMGB2, HMGN2, HMGN3, HNRNPA0, HNRNPA1, HNRNPA1L2, HNRNPA2B1, HNRNPA3, HNRNPAB, HNRNPC, HNRNPCL1, HNRNPDL, HNRNPH3, HNRNPK, HNRNPL, HNRNPLL, HNRNPM, HNRNPR, HNRNPU, HOOK2, HPRT1, HPS5, HPX, HSD17B10, HSD17B11, HSD17B12, HSP90AA1, HSP90AB1, HSPA1A, HSPA1B, HSPA4, HSPA4L, HSPA5, HSPA6, HSPA8, HSPA9, HSPB1, HSPBP1, HSPD1, HSPE1, HSPG2, HSPH1, HUWE1, IARS1, ICMT, IGF2BP2, IGF2BP3, IKBKG, ILK, IMMT, IMPDH2, IPO4, IPO5, IPO7, IPO8, IPO9, IQGAP1, IQGAP2, IQGAP3, ITCH, ITPRID2, ITSN2, IVNS1ABP, JPT1, JUP, KDELR1, KDM1A, KEAP1, KHDRBS1, KIAA1614, KIAA2013, KIF11, KLF11, KLHL27, KNL1, KPNB1, KRAS, KRR1, KSR1, LARP1, LARP4, LARS1, LBR, LCK, LDLR, LIMA1, LIN7C, LLGL1, LLGL2, LMNA, LMNB2, LONP1, LPIN1, LRCH1, LRPPRC, LRRC59, LRRK1, LSR, LTA4H, LUC7L3, LYAR, LYN, MAD2L1, MAGEE1, MALL, MAP2K1, MAP2K2, MAP2K3, MAP2K5, MAP3K14, MAP3K15, MAP3K2, MAP3K5, MAP3K6, MAP3K7, MAP4K1, MAPK1, MAPK14, MAPK3, MAPK7, MAPK8, MAPKAPK2, MAPKAPK3, MAT2A, MAT2B, MBP, MCAT, MCM3, MCM4, MCM5, MCM7, MCU, MDH2, MEMO1, MEPCE, MGA, MGST1, MICALL1, MKNK1, MMS19, MOGS, MPP7, MRPL10, MRPL12, MRPL17, MRPL32, MRPL49, MRPL50, MRPL53, MRPL55, MRPL57, MRPS10, MRPS14, MRPS15, MRPS17, MRPS18C, MRPS2, MRPS21, MRPS22, MRPS23, MRPS24, MRPS25, MRPS26, MRPS27, MRPS28, MRPS31, MRPS33, MRPS34, MRPS35, MRPS5, MRPS6, MRPS7, MRPS9, MRTFA, MRTFB, MT-CO1, MT-ND4, MTA1, MTA2, MTAP, MTCH1, MTCH2, MTDH, MTMR14, MTO1, MYBBP1A, MYCBP, MYLK, MYLK2, MYO1B, MYO1C, MYO1D, MYO5B, MYO5C, MYO6, MZT2B, NAP1L1, NAP1L4, NAPRT, NAT10, NCAPD2, NCK1, NCK2, NCKAP1, NCLN, NDRG1, NDUFA10, NDUFC2, NDUFC2-KCTD14, NDUFS2, NEDD8, NEMF, NES, NF1, NFKB2, NHSL1, NIFK, NIPSNAP1, NIPSNAP2, NME1, NME2, NOC2L, NOLC1, NOP2, NOP56, NOP58, NPM1, NPM3, NRAS, NTMT1, NUBP2, NUCLEOLIN, NUDC, NUFIP2, NUP160, NUP188, OBSCN, OCIAD1, OLA1, OSBPL11, OSBPL8, OTUD4, P4HB, PABIR2, PABPC1, PABPC3, PABPC4, PAFAH1B3, PAICS, PAK1, PAK2, PAK6, PANK2, PARD3, PARD6B, PARD6G, PARK7, PARP1, PARS2, PCBP1, PCBP2, PCBP3, PCK2, PDCD2L, PDCD4, PDCD5, PDCL3, PDIA6, PDLIM5, PDP1, PDPK1, PDXDC1, PEAK1, PEBP1, PELO, PES1, PFDN1, PFDN2, PFDN4, PFDN5, PFDN6, PFKFB3, PGAM5, PGGT1B, PGM3, PHACTR4, PHB1, PHB2, PHF5A, PHLDA1, PHLDA2, PIK3AP1, PIK3C2A, PIK3C2B, PIK3CB, PIK3R2, PIK3R4, PKD1, PKP1, PKP2, PKP3, PLAU, PLBD2, PLEC, PLIN3, PLK1, PLOD1, PLPBP, PLS3, PNP, POLD1, POLE, POLR2A, POLR2L, POLRMT, PON2, POP1, POP7, POR, PPIA, PPL, PPM1A, PPM1B, PPM1G, PPP2CA, PPP2R1A, PPP2R1B, PPP2R2A, PPP2R2D, PPP2R5C, PPP2R5E, PPP3CA, PPP3CB, PPP4C, PPP4R1, PPP6C, PRAG1, PRDX1, PRDX2, PRDX5, PRDX6, PRKAA1, PRKACA, PRKACB, PRKAR1A, PRKAR1B, PRKCA, PRKCB, PRKCD, PRKCE, PRKCG, PRKCI, PRKCZ, PRKD1, PRKDC, PRMT1, PRMT5, PRNP, PRPF19, PRPF31, PRPF4, PRPS1, PRPS2, PRPSAP1, PRPSAP2, PRR5, PSAP, PSAT1, PSMA7, PSMB6, PSMC1, PSMC2, PSMC3, PSMC5, PSMC6, PSMD11, PSMD14, PSMD2, PSMD3, PSMD7, PSME3, PSTPIP2, PTBP1, PTCD1, PTCD2, PTDSS1, PTK2, PTK2B, PTK6, PTPN1, PTPN11, PTPN12, PTPN6, PTPRA, PTPRF, PTPRR, PTS, PURB, PWP1, PXN, PYCR1, QPCT, RAB5A, RAB6A, RAB6B, RAC1, RACK1, RAD23B, RAF1, RALA, RALB, RALBP1, RALY, RAN, RANBP10, RANBP2, RAP1A, RAP1B, RAP1GAP, RAP1GDS1, RAPGEF1, RARS1, RASA1, RBBP4, RBBP7, RBFOX1, RBFOX2, RBFOX3, RBM25, RBM28, RBM3, RBM39, RCC1, RCL1, RCN2, REPS1, RHOA, RHOC, RIF1, RIN1, RIOK1, RIOK2, RIOK3, RIOX2, RIPK1, RNPEP, ROCK1, ROCK2, RP9, RPF2, RPL10, RPL10A, RPL10L, RPL11, RPL12, RPL13, RPL13A, RPL14, RPL15, RPL18, RPL18A, RPL19, RPL21, RPL22L1, RPL23, RPL23A, RPL24, RPL26, RPL27, RPL28, RPL29, RPL3, RPL31, RPL32, RPL34, RPL35, RPL35A, RPL36, RPL36A, RPL37, RPL37A, RPL38, RPL39, RPL4, RPL5, RPL6, RPL7, RPL7A, RPL8, RPL9, RPLP0, RPLP1, RPLP2, RPN1, RPN2, RPP25L, RPS11, RPS13, RPS15, RPS20, RPS21, RPS24, RPS26, RPS27, RPS27A, RPS27L, RPS6KA1, RPS6KA2, RPS6KA3, RPS6KA4, RPS8, RPSA, RPTOR, RPUSD3, RPUSD4, RRP15, RRP9, RRS1, RSL1D1, RTCA, RTKN2, RUVBL1, RUVBL2, S100A4, S100A6, S100A7, S100A7A, SACK1D, SAFB, SAPCD2, SART1, SCO1, SCRIB, SDC1, SDC4, SDF2L1, SDF4, SDHA, SEC16A, SEC23B, SEC61A1, SEC61A2, SEC61B, SEPTIN10, SEPTIN7, SEPTIN9, SERBP1, SERPINB1, SERPINB8, SERPINB9, SERPINI2, SF3A1, SF3B4, SFN, SFXN1, SGPL1, SH2B3, SH2D3C, SH3BGRL, SH3BP1, SH3GL3, SH3KBP1, SHC1, SHOC2, SLC16A3, SLC25A1, SLC25A10, SLC25A11, SLC25A12, SLC25A18, SLC25A22, SLC25A3, SLC25A4, SLC25A40, SLC25A5, SLC25A6, SLC29A1, SLC35G1, SLC39A10, SLC39A7, SLC3A2, SLC43A3, SLC4A1AP, SLC4A7, SLC7A5, SLIRP, SMARCA5, SMARCC2, SMN1, SNCA, SND1, SNRPB, SNRPD1, SNRPD2, SNRPE, SNRPF, SNRPG, SNRPN, SNX18, SOCS1, SORD, SOS1, SOS2, SPATS2L, SPTBN4, SPTLC1, SQSTM1, SRBD1, SRC, SRP19, SRRM1, SRRM2, SRSF10, SRSF2, SRSF5, SRSF6, SRSF7, SSBP1, SSR1, SSR4, ST14, STAU1, STIM2, STIP1, STK39, STMN1, STT3A, SUCLG1, SUGT1, SUMO2, SUMO3, SUN2, SUPT5H, SURF4, SUZ12, SVIL, SYNCRIP, SYNJ2, TAF4, TALDO1, TAMM41, TANC2, TARDBP, TBC1D15, TBC1D9B, TBCD, TBL2, TCF25, TCP1, TELO2, TFAM, TFB1M, TGM3, THAP11, THRAP3, TIMM13, TIMM44, TIMM50, TIMM9, TIMMDC1, TJP1, TJP2, TK1, TLCD1, TLN1, TM9SF3, TMCO1, TMED2, TMED7, TMEM126A, TMEM14B, TMEM14C, TMEM160, TMEM161A, TMEM33, TMOD3, TMPO, TMSB10, TMSB4X, TMX1, TNK2, TNPO1, TNS3, TOMM22, TOP1, TOR1AIP1, TPM3, TPM4, TPP1, TPP2, TPR, TPT1, TRA2B, TRAF2, TRAF3, TRAP1, TRIM25, TRIM26, TRIM27, TRIM28, TRIP6, TRMT10C, TRUB2, TSG101, TTC17, TUBA1A, TUBA1B, TUBA1C, TUBA3C, TUBA3E, TUBA4A, TUBB, TUBB2A, TUBB2B, TUBB4A, TUBB4B, TUBB6, TUBB8, TUBG1, TUBG2, TUBGCP2, TUBGCP3, TUBGCP4, TUFM, TVP23B, TWF1, TWF2, TXNDC12, U2AF1, U2AF2, UBA1, UBA52, UBB, UBC, UBE2N, UBE2NL, UBE2O, UBE4A, UBR4, UBR5, UHRF1, UQCR10, UQCRB, UQCRC1, UQCRC2, UQCRFS1, UQCRH, USP10, USP11, USP15, USP27X, USP7, USP9X, USP9Y, VAPA, VAPB, VARS1, VAV1, VBP1, VCP, VDAC1, VDAC2, VIM, VPS37B, WARS1, WASF2, WASL, WDR1, WDR13, WDR26, WDR43, WDR6, WDR77, WIPF2, WIPF3, WNT16, WWC1, XPO1, YBX1, YBX3, YES1, YWHAB, YWHAE, YWHAG, YWHAH, YWHAQ, YWHAZ, ZFP91, ZNG1A, ZNG1B, ZNG1E, ZNG1F, ZYX
Column: 41467_2019_14224_MOESM6_ESM.xlsx-mtKRAS_Hi_interactions-Unnamed_2
Caption: EGFRNetmtKRAS-Hi and EGFRNetmtKRAS-Lo consist of 316**2**  Supplementary Data 2

Paper: PMC6981206 (part 1 of 6)
